Source: Rummagene, which extracts columns of genes from supplementary tables. Genes are given as human symbols even where the study used another organism, and not in the table's order.

Genes (6): C2 C3 C4A C5 C6 C7
Column: brainsci-08-00173.nxml--Unnamed_0
Caption: spinal cord segments are compared between this study and the previous cadaver work in **Table 3**  Measured cervical spinal cord segment positions in millimeters from the pontomedullary junction (PMJ), and the lengths of each segment, measured based on anatomical MRI (Cadotte et al. 2015) [116] and from cadavers (Lang and Bartram 1982) [111]Middle of Segment PositionC1C2C3C4C5C6C7C8

Paper: PMC6162663
